Paper: PMC11160807
Gene lists read by software from the paper's tables and supplementary files (Rummagene). Names were converted to human gene symbols, whatever the organism studied; row order is not kept.

Column: media-2.xlsx-S1B-Suppl_Table_S1B_Marker_genes_used_to_filter_out_immune_cells_from_single-cell_RNA-Seq_data
Genes (44): ACP5, AIF1, BCL2A1, CCL18, CCL19, CCL4, CCL5, CD1A, CD1B, CD37, CD3D, CD3G, CD4, CD8A, CLC, CPA3, CXCL10, CXCL9, FCGR3B, FCN1, FPR1, GNLY, GZMB, GZMK, IDO1, IL1B, IL7R, ITGAM, LTB, MMP12, MMP9, MNDA, MS4A1, MS4A6A, MZB1, NCF2, NCOR2, PLA2G7, PRF1, PTPRC, S100A12, SAMSN1, TPSAB1, VNN2
